Paper: PMC4490732
Source: Rummagene, which extracts columns of genes from supplementary tables. Genes are given as human symbols even where the study used another organism, and not in the table's order.

Column: 12711_2015_Article_138.pdf-4-Genes
Genes (8): MT-CYB, MT-ND4, MT-ATP6, MT-ND5, MT-CO1, MT-CO2, MT-ND2, MT-ND1

Column: 12711_2015_Article_138.pdf-6-Locus
Genes (9): MT-ND3, MT-CYB, MT-ND2, MT-CO2, MT-ND5, MT-ATP6, MT-ND1, MT-ND4, MT-CO1
